Paper: PMC6354417
Source: Rummagene, which extracts columns of genes from supplementary tables. Genes are given as human symbols even where the study used another organism, and not in the table's order.

Column: 12986_2019_338_MOESM3_ESM.docx-0-Antibody
Caption: cocktail (Sigma, USA) and 1% phosphatase inhibitor cocktail I (Sigma, USA). Briefly, Equal amounts (**3**)  Antibodies used in the western blot experiments. The detail information of the antibodies used in western blot experiments are listed in the table. (DOCX 17 kb)
Genes (5): MFN2, PARP1, OPA1, MFN1, ACTB
